Paper: PMC5468434
Source: Rummagene, which extracts columns of genes from supplementary tables. Genes are given as human symbols even where the study used another organism, and not in the table's order.

Column: Data_Sheet_2.XLSX-Sheet1-Unnamed_1
Caption: genes of the 14 miRNAs were obtained by both miRDB and TargetScan programs (Table **S2**)  Predicted microRNA (miRNA) target genes of 14 differentially expressed miRNAs in chicken ceca  Click here for additional data file
Genes (348): HIBADH, GLMN, PELI2, SCN8A, RNF6, CDC5L, EIF3A, KCTD16, ZBTB41, PTEN, PPP6C, EDN1, BCOR, BRD10, TEAD1, PSMA6, SLC25A36, KANK1, BMP2K, WASF2, GALNT11, NUMB, BTBD8, LYSMD3, TMEM161B, CALB1, CTCF, ARRDC4, SAP30L, SEC61A2, RAB8B, ADRB1, GPC1, KCTD8, HOXA5, NDFIP2, IDH3A, DNAJB2, TBL1XR1, KCNQ5, BBX, CLSTN1, DPYSL2, RBBP6, SLC32A1, TANC2, VCAN, ERC1, PGGT1B, ELOVL5, SUN1, PPP3CA, BZW2, BAZ2B, HYCC2, VPS26B, PPP3R1, ARID2, FAM131A, DOCK9, LRP12, PCGF3, TPD52L2, SLC35G2, OSBPL2, GRIA2, THSD7A, GPN3, MAP3K1, PLS3, MTPN, ZBTB5, PGM5, AMMECR1L, SEMA3E, DIXDC1, MBNL3, PRRC1, ZC3H12B, YY1, SNAP91, CRKL, PTPRR, MDFIC, GRHL2, EZH2, LRRTM3, LIMCH1, ABRAXAS2, TLE1, MPP7, EDIL3, RAVER2, SCN3A, CHODL, DDX17, GLO1, PAM, PCDH10, WASF1, ATRNL1, TDP2, BNIP3L, TSPAN12, STRN3, SETBP1, MAGI1, CABP1, OLA1, SMAP1, C1QL3, SDCBP, ITGA4, PCGF5, SLC35A3, AKAP7, PLK2, STAG1, YWHAQ, SEPHS1, PDE4D, HS3ST5, SLC35F3, SCN1A, HACE1, MITF, SERBP1, KLF6, CSNK1D, SNIP1, CPEB3, AMMECR1, ANKRD50, FUNDC1, TAGLN3, HIF1AN, CREBZF, UGT8, TUT7, NRIP1, MMD, DLG2, COL15A1, BNC2, S1PR3, ESR1, VAPB, FMR1, COL4A1, UBE2L3, KLHL15, LYST, BTG1, DENND4C, PALM, PLEKHA7, PPP1R9A, MAP7D3, HMGCLL1, RCOR1, MICALL1, USP12, CNTNAP4, ZNF598, CCNY, ANKS1B, CHD6, GAS1, HIF1A, PNN, SCHIP1, MYOZ1, LDLRAP1, FAM91A1, FBXO15, CHD4, CCNI, GYS2, PRKAR2B, DDX6, ZNF516, PTPRG, PRKAA1, NOC3L, EIF4A2, FNBP1L, HPCAL1, RALBP1, FAM133B, RALA, ELAVL2, HSPA12A, YAF2, MTM1, GYG1, SNX18, VAV3, PAIP2, UBE4B, TMEM132D, KCNH7, SPSB1, RPA1, SLC26A7, ELAVL4, ARFGAP1, GLRA3, USP25, MIER3, ASPNAT, FOXP2, UBASH3B, PIP4K2A, B4GALT2, TRIP12, ASAP1, AFF4, MEOX2, GREM2, PDE3B, PAPSS2, RAD21, BRD1, FZD4, SRSF2, DNAJB14, PRKAR1A, NAA30, ESM1, NPNT, MTUS1, DCTD, PAIP1, SACM1L, CBX2, ERBB4, KIAA0408, PHYHIPL, PPFIA1, SPRY2, PIK3R1, SOCS5, MARF1, TTC7B, KCNC2, PHLPP1, PDE7A, DYNLT1, DNAL4, UHRF2, P4HA1, EPHA5, SLC38A2, BACH2, JPH1, PANK3, CHIC1, DMRT3, PTPN12, NOVA1, PTPRD, KCNA1, SGPP1, SLC30A4, CLOCK, EGR1, DUSP10, LINGO2, AGPAT3, DIP2C, KAT2B, VPS4B, SMG7, PAFAH1B1, TAB2, HIPK3, AP3B1, PHTF2, BMX, SPAST, PDE4B, SDHD, DAZL, CANX, APBA2, NPTN, ZEB1, WDR7, GABRB3, CHL1, EPC2, SLC12A2, RICTOR, ZMYND11, CTDSPL, KTN1, CTNNBIP1, TMEM182, CNKSR2, CTNNAL1, CEPT1, ARID4B, RABGAP1, SP4, WDR26, NRXN1, BTBD7, ADAMTS19, PRKACB, RASGRF2, JMY, UGCG, APC, ELFN2, DCUN1D4, SEC11C, GOLPH3, USP46, SLC39A9, LONRF1, YWHAB, XYLT1, MAN2A1, FAM117B, YWHAG, ISOC1, MAPK10, FREM2, TMEM64, CACNB4, SORBS1, SYT4, DKK2, ZC3H6, NALF1, DEPDC1B, UBR5, SPAG9, FAM168A, ACVR1, ARHGAP6, ANKRD17, CTDSPL2, SPATA2, TJP2, FBXO11, LRIG1, TFDP1
